Gene lists read by software from the paper's tables and supplementary files (Rummagene). Names were converted to human gene symbols, whatever the organism studied; row order is not kept.

Genes (1942): A1CF, A4GALT, AACS, AANAT, AARS2, ABCA2, ABCA7, ABCB10, ABCC1, ABCC4, ABCC5, ABCG2, ABHD13, ABI3, ABO, ABRAXAS2, ACADS, ACADVL, ACAP1, ACAP2, ACKR3, ACOXL, ACSF3, ACSL1, ACSL5, ACSL6, ACTA2, ACTL6B, ACTR10, ACTRT3, ACVR1B, ACVR1C, ACVRL1, ADAMTSL4, ADAP1, ADCY3, ADCY5, ADCY9, ADGRE1, ADGRE5, ADGRG6, ADISSP, ADM2, ADRA1D, ADRB2, AFTPH, AGAP1, AGAP3, AGBL5, AGPAT2, AHNAK, AHSA1, AK3, AKAP19, AKT1, AKT3, ALDH8A1, ALDOA, ALKBH2, ALOX5, ALOX5AP, ALPK2, AMN, AMOTL1, AMPD3, AMZ1, ANK1, ANKDD1A, ANKH, ANKMY2, ANKRD12, ANKRD24, ANKRD33B, ANKRD46, ANKRD9, ANO6, ANP32B, ANP32E, ANPEP, ANXA6, AOAH, APBB1IP, APOA2, APOBEC3H, APOBR, APOC1, APOE, APOL1, APOL2, APOL3, APOL6, APOLD1, ARAP2, ARHGAP15, ARHGAP21, ARHGAP23, ARHGAP27, ARHGAP45, ARHGEF16, ARHGEF18, ARHGEF3, ARID1A, ARID1B, ARID4A, ARID5A, ARID5B, ARK2C, ARK2N, ARMH4, ARNT, ARPC2, ARRDC2, ARSB, ARVCF, ASAH2B, ASAP1, ASB2, ASCL2, ASF1A, ASGR1, ASPN, ASRGL1, ASTN1, ATF7, ATG101, ATG4B, ATMIN, ATP11A, ATP11B, ATP1B2, ATP2A3, ATP2C2, ATP5F1D, ATP5F1E, ATP6V0E1, ATP6V1F, ATP8B2, ATP9A, ATXN1, AURKB, AUTS2, AXIN1, AXL, AZU1, B3GNT2, B3GNT8, B4GALNT3, B9D2, BACH2, BAG5, BAHCC1, BATF, BAX, BBC3, BCAT2, BCL11A, BCL11B, BCL2, BCL2L1, BCL2L11, BCL2L13, BCL6, BEND3, BFSP1, BICD1, BID, BIK, BIRC5, BLVRA, BMP8A, BNC2, BNIP3, BOK, BORCS6, BRD3, BRD3OS, BRD4, BRF1, BTBD2, BTBD6, BTG2, BUB1, BZW2, C10orf105, C11orf21, C12orf43, C12orf56, C14orf93, C16orf54, C1QTNF4, C1QTNF6, C1orf116, C1orf141, C1orf56, C20orf203, C2CD4A, C2CD4B, C3orf52, C3orf80, C4BPB, C5orf47, C6orf132, CA1, CA11, CA13, CABLES1, CABP4, CABYR, CACHD1, CACNA1S, CAMK1D, CAMK2B, CAMK4, CAMKK1, CAMTA2, CAND2, CAPG, CARD11, CARMIL2, CARNS1, CASC3, CASP10, CASP6, CASP8, CASS4, CASZ1, CATIP, CATSPERT, CAVIN2, CBARP, CBFA2T3, CBL, CBX5, CCDC136, CCDC181, CCDC3, CCDC66, CCDC68, CCDC69, CCDC71L, CCDC8, CCDC9, CCDC97, CCL24, CCL26, CCND1, CCND2, CCND3, CCR1, CCR2, CCR3, CCR5, CCR7, CD151, CD164, CD200R1, CD244, CD247, CD27, CD28, CD300E, CD300LF, CD302, CD33, CD34, CD36, CD5, CD6, CD68, CD69, CD79B, CD81, CD9, CDA, CDC123, CDC14A, CDC16, CDC37L1, CDC42SE2, CDC7, CDCA7, CDHR5, CDK6, CDKN1B, CDKN1C, CDKN2A, CDKN2B, CDT1, CDX2, CEBPA, CEBPB, CEBPD, CEBPE, CELF5, CENPB, CENPU, CEP290, CERKL, CERS6, CETP, CFAP141, CFAP184, CFAP45, CFAP74, CFAP92, CFLAR, CGREF1, CH25H, CHAC2, CHD1, CHD3, CHGA, CHI3L2, CHPF2, CHRNA2, CHRNB1, CHST15, CHSY1, CHURC1, CHURC1-FNTB, CIITA, CIMAP1B, CIRBP, CITED4, CKAP2L, CLDN14, CLEC2B, CLEC2D, CLECL1, CLIC3, CLIC4, CLIC6, CLIP1, CLMP, CLPTM1L, CLSTN1, CLU, CLUL1, CLVS1, CMC1, CMIP, CMKLR1, CNKSR1, CNN2, CNNM1, CNOT9, CNPY3, CNTLN, CNTN2, CNTROB, COA1, COA6, COBL, COL15A1, COL4A1, COL4A2, COL5A1, COL9A3, COPS3, COPS7B, COPS8, COPZ1, CORO1B, CORO6, CORO7, COTL1, CPEB4, CPNE2, CPSF6, CPT1B, CPVL, CRACR2B, CRBN, CREB3, CREB3L2, CREB5, CREBBP, CREBL2, CREG1, CRHR2, CRLF1, CRTAM, CSF1, CSF1R, CSF2, CSF2RB, CSF3, CSF3R, CSRNP1, CSRNP2, CTC1, CTCF, CTDP1, CTDSP1, CTDSP2, CTDSPL, CTIF, CTLA4, CTNND2, CTSZ, CTU2, CUL4A, CUX1, CUX2, CWC15, CX3CR1, CXCL2, CXCL3, CXCR1, CXCR2, CXCR4, CXXC5, CYB5R3, CYGB, CYP2F1, CYP2R1, CYP2S1, CYRIA, CYRIB, D2HGDH, DAO, DARS1, DAZAP2, DBP, DDC, DDX17, DDX39A, DDX47, DEAF1, DEFB1, DEMA1, DENND2D, DENND3, DENND4A, DEPP1, DGAT1, DGKD, DGKI, DGKQ, DHDDS, DHDH, DHRS3, DIDO1, DIPK1A, DIPK1B, DIS3L2, DLEU7, DMRT1, DNAAF5, DNAH2, DNAJA4, DNAJC4, DNAL1, DNASE1L3, DNASE2, DNMT1, DNMT3A, DOCK10, DOCK8, DOK2, DOK7, DOT1L, DPM3, DPP4, DRAM2, DRC5, DRD4, DSTYK, DTHD1, DTNBP1, DTYMK, DUSP1, DUSP16, DVL2, DYM, DYNLT2B, DYRK3, DYSF, E2F2, EBF1, ECM1, EDN1, EEF1A2, EEF1AKMT2, EEF2, EEIG1, EFCC1, EFNB3, EGFL7, EGFR, EHD3, EHD4, EIF2AK2, EIF4A3, EIF4E3, EIF5, ELANE, ELF1, ELL, ELMO3, EMILIN1, EML6, EMP1, ENAH, ENDOD1, ENDOU, ENG, ENO1, ENOSF1, ENPP1, ENSA, ENTPD1, ENTPD4, ENTREP3, EOGT, EOMES, EPAS1, EPB41, EPB41L5, EPHA1, EPHX2, EPS15L1, EPS8L2, ERBB2, ERBB4, ERFE, ERG, ERGIC1, ERGIC2, ERI1, ETS1, EVA1B, EXOC3L2, EXOC3L4, EYA2, EZR, F2R, F2RL2, F5, F7, FAAP20, FABP5, FADS2, FADS3, FAM107B, FAM110D, FAM114A1, FAM117A, FAM133B, FAM13C, FAM161A, FAM171A2, FAM184A, FAM20A, FAM234A, FAM234B, FAM43A, FAM53B, FANCA, FARP2, FAS, FASLG, FAXDC2, FBLN7, FBN2, FBRSL1, FBXO24, FBXO3, FBXW7, FCER1G, FCGR2A, FCGR3A, FCRL6, FDPS, FEM1A, FES, FFAR2, FFAR4, FGF2, FIGNL1, FKBP2, FKBP8, FLACC1, FLCN, FLI1, FLNB, FLT1, FLT3, FLVCR2, FMNL1, FMNL2, FN1, FNDC1, FNDC3B, FNTB, FOXA3, FOXK1, FOXP1, FOXP4, FPR2, FPR3, FRS2, FTL, FURIN, FUT2, FUT7, FXYD5, G6PC2, GAA, GABARAP, GABRA2, GADD45B, GALC, GALNT14, GALNT17, GALNT9, GAN, GAS6, GATA2, GATA3, GATB, GBA1, GBGT1, GCDH, GCK, GCNT2, GCSAM, GDF15, GDPD1, GET1, GET1-SH3BGR, GET4, GFI1, GFI1B, GFRA2, GGCX, GHRL, GHSR, GID8, GIGYF1, GIPC2, GLMN, GLRX, GMPR, GNA12, GNA15, GNAS, GNG12, GNG4, GNG7, GNGT2, GNPDA2, GNS, GOLPH3L, GORASP1, GOT1, GP9, GPA33, GPAT4, GPATCH11, GPATCH4, GPBAR1, GPER1, GPR137B, GPR141, GPR146, GPR171, GPR18, GPR183, GPR19, GPR20, GPR27, GPR35, GPR55, GPR61, GPR65, GPRC5A, GPRIN3, GPSM1, GPX2, GPX3, GPX4, GRB10, GRIK3, GRIN3B, GRINA, GRK5, GRTP1, GSDMB, GSDMD, GSE1, GSN, GTF3C5, GTPBP8, GUCY1A1, GYPA, GYPB, HAAO, HABP2, HABP4, HAMP, HAUS1, HBA1, HBA2, HBB, HBD, HBG2, HBM, HBQ1, HBS1L, HBZ, HDAC10, HDAC7, HDDC2, HDHD5, HDLBP, HEATR5B, HECW1, HEG1, HELZ2, HEMGN, HEXIM2, HFM1, HGF, HHIP, HIP1, HIVEP1, HIVEP2, HIVEP3, HK1, HKDC1, HLX, HMGB1, HMGN1, HMGN2, HNMT, HNRNPA1, HNRNPAB, HNRNPM, HNRNPUL1, HORMAD2, HOXA10, HOXA4, HOXA5, HOXA6, HOXA7, HOXA9, HPS6, HPSE, HS6ST1, HSD11B2, HSD17B14, HSD17B4, HSD3B7, HSF5, HSH2D, HSP90AB1, HSPA12B, HTR2B, ICAM1, ICAM3, ICOS, ID2, ID3, IFI30, IFIT2, IFITM1, IFITM2, IFITM3, IFRD1, IGF1R, IGF2, IGF2BP2, IGF2BP3, IGF2R, IGFBP4, IGSF9, IKBKE, IKZF2, IKZF3, IL10, IL12RB1, IL13, IL15, IL15RA, IL17RA, IL17RD, IL19, IL1RN, IL21R, IL27, IL27RA, IL2RA, IL2RB, IL31RA, IL36R, IL40, IL4R, IL5RA, IL6, IL6R, IL6ST, IL7R, ILDR1, ILKAP, INAFM1, INCA1, ING5, INPP1, INPP4B, INS, INS-IGF2, INSM1, INSM2, INSR, INTS14, INTS2, IPPK, IQCH, IQCN, IQGAP2, IQGAP3, IRAG1, IRAK2, IRF1, IRF2BP1, IRF2BP2, IRF4, IRF5, IRF7, IRF8, IRS2, ISYNA1, ITGA1, ITGA2, ITGA2B, ITGA4, ITGA5, ITGA6, ITGAD, ITGAL, ITGB2, ITIH5, ITM2C, ITPK1, ITPKA, ITPKB, ITPR2, JAK1, JAK2, JAKMIP3, JAML, JAZF1, JDP2, JHY, JMJD1C, JPH2, JPH3, JUND, KALRN, KANK1, KANSL1, KAT7, KATNAL1, KBTBD6, KCNAB3, KCNE1, KCNG3, KCNJ1, KCNJ12, KCNJ5, KCNK5, KCNN1, KCNN4, KCNQ1, KCNQ2, KCNRG, KCP, KCTD17, KDELR3, KDM4B, KDM4D, KDM6B, KDM7A, KIAA0232, KIAA0586, KIAA1614, KIF1C, KIF21B, KIF3A, KIF3B, KIRREL3, KIT, KITLG, KL, KLF1, KLF12, KLF2, KLF3, KLF5, KLF6, KLHDC4, KLHDC7B, KLHDC8A, KLHL25, KLHL36, KLLN, KLRB1, KLRC2, KLRF1, KMT5A, KRTCAP2, KSR1, KXD1, L3MBTL3, LAMA3, LAMB1, LAMP1, LAPTM5, LARP1, LBH, LCP1, LCTL, LDB1, LDLRAP1, LGALS9, LGALSL, LGMN, LGR6, LHFPL2, LHPP, LHX3, LIF, LIG4, LILRB1, LIN28A, LIN9, LINGO1, LIPA, LITAF, LMF2, LMNA, LMO1, LMO2, LMTK1, LOXL2, LPAR1, LPAR5, LPAR6, LPGAT1, LPP, LRATD2, LRCOL1, LRIG1, LRP3, LRP6, LRRC25, LRRC34, LRRC47, LRRC63, LRRC8E, LRRK1, LRRN1, LRRN2, LSG1, LSM3, LSM4, LSP1, LSR, LTBR, LTC4S, LTO1, LTV1, LY86, LYN, LYPD5, LYRM9, LYST, LYVE1, LYZ, MACIR, MACO1, MACROH2A1, MAD1L1, MAFA, MAFB, MALSU1, MANBA, MAP2K2, MAP2K7, MAP3K7, MAPKAPK2, MAPRE3, MARK3, MAST1, MAST3, MAST4, MATN1, MAX, MBD2, MBNL1, MCAM, MCF2L, MCL1, MCM4, MCM6, MDFI, MEAF6, MEAK7, MECOM, MED13, MED9, MEF2A, MEF2C, MEF2D, MEGF11, MEIOC, MEIS1, METAP2, METRNL, MEX3B, MFHAS1, MFSD2A, MFSD2B, MGAT4B, MGAT5, MIDEAS, MIDN, MIF, MIMS2, MINK1, MINPP1, MKNK2, MKRN1, MKS1, MLEC, MLXIPL, MN1, MNX1, MOCS2, MOGS, MOSPD3, MPG, MPO, MPP7, MPZ, MPZL2, MPZL3, MRLN, MRPL4, MRPL45, MRPS10, MRPS15, MRPS17, MRPS18A, MSI2, MSL1, MSRB3, MTA3, MTF2, MTHFD2L, MTPN, MTRES1, MTSS1, MTX1, MUC1, MUC13, MXD3, MXRA7, MYB, MYBL2, MYBPC3, MYCL, MYEOV, MYL7, MYLK, MYLK2, MYNN, MYO5C, MYO9B, MYPOP, NAA38, NAT14, NAT9, NAXE, NBN, NCAPH2, NCBP3, NCEH1, NCF4, NCOA4, NCOR2, NDUFS2, NECTIN2, NEK2, NEK6, NELFCD, NEU4, NEURL1, NEURL1B, NFASC, NFATC1, NFATC2, NFE2, NFE2L3, NFIC, NFIX, NFKB1, NFKBIA, NFKBIE, NGFR, NHERF1, NIBAN2, NID1, NIM1K, NINJ2, NINL, NIPSNAP2, NISCH, NKD2, NKG7, NKX2-3, NKX3-1, NKX6-3, NLGN2, NLK, NLRC5, NLRP3, NMUR1, NOL4L, NOM1, NOMO3, NOTCH1, NOTCH2, NPDC1, NPEPL1, NPRL3, NR1D1, NR1I3, NR4A2, NRBF2, NRBP2, NREP, NRG4, NRIP1, NRROS, NRXN2, NSG2, NT5M, NTN5, NUAK2, NUCB1, NUDT14, NUDT4, NUDT4B, NUDT5, NUMB, NUP133, NUP210L, OASL, ODAD2, OLFM1, OLIG1, ONECUT3, OPRD1, OPRL1, OPRM1, OR10Z1, OR2B11, OR52A5, OSBPL7, OSCP1, OST4, OTUB2, OTUD7B, OTULIN, OXER1, P2RX1, P2RY1, P2RY14, P2RY2, P2RY6, P4HA2, P4HA3, PABPC4, PABPN1L, PACS2, PAG1, PAM16, PAN3, PAPLN, PAPOLG, PAPSS2, PAQR9, PARD3B, PARP10, PARP11, PARP12, PARVB, PARVG, PATJ, PCBD1, PCID2, PCK1, PCOLCE2, PCP4L1, PCSK6, PCYT1A, PDE10A, PDE2A, PDE3B, PDE4D, PDE6D, PDE8B, PDGFRB, PDIA5, PDLIM2, PDSS1, PDX1, PDZK1IP1, PELO, PEMT, PERP, PEX12, PEX39, PFAS, PFKFB2, PFKP, PFN4, PGGHG, PGPEP1, PGS1, PHETA1, PHF11, PHF20, PHF23, PHLPP1, PHOSPHO1, PHYKPL, PIDD1, PIEZO1, PIF1, PIGM, PIGV, PIK3CD, PIK3CG, PIK3R1, PIK3R2, PIP4P1, PITPNA, PITPNC1, PITPNM1, PKN1, PKN3, PLA2R1, PLAC8, PLAG1, PLAGL1, PLAGL2, PLCB1, PLCD4, PLCG2, PLCL2, PLD1, PLEC, PLEKHA4, PLEKHA7, PLEKHD1, PLEKHG3, PLEKHG6, PLEKHH2, PLEKHM1, PLEKHO1, PLEKHO2, PLPP3, PLPP6, PLPPR3, PLXNC1, PM20D1, PMEPA1, PNMA1, PNMA2, PNP, PNPLA2, PNPLA3, POLR2A, POLR2E, POLR2L, POM121C, POMC, POMP, POU2F1, POU6F1, PPARG, PPDPF, PPIF, PPM1N, PPP1R13B, PPP1R15A, PPP1R15B, PPP1R36, PPP1R3B, PPP4C, PPP5C, PPP6R1, PPRC1, PRAM1, PRCD, PRDM1, PRDM11, PRDM16, PRDX3, PREX1, PRF1, PRKAR1B, PRKCE, PRKCZ, PRKDC, PRKG1, PRLR, PROK2, PROSER2, PROX1, PROX2, PRTFDC1, PRTN3, PSMA3, PSMC3, PSMG1, PTCRA, PTEN, PTGR2, PTK2, PTK2B, PTMA, PTP4A3, PTPN1, PTPN14, PTPN4, PTPRC, PTPRCAP, PTPRJ, PTPRS, PUS10, PVR, QPRT, QRICH2, QTGAL, RAB11A, RAB15, RAB19, RAB20, RAB27B, RAB29, RAB37, RAB7A, RACK1, RAD50, RAD51B, RAE1, RALA, RALGDS, RAP1GAP2, RAPGEF3, RAPGEFL1, RAPH1, RAPSN, RASA2, RASA3, RASD1, RASGRP1, RASGRP4, RASSF3, RASSF4, RASSF5, RASSF8, RAVER2, RBBP5, RBFOX2, RBM17, RBM34, RBM38, RBM39, RBMS1, RBP4, RBP7, RBPMS, RCL1, RCOR1, RCSD1, RERE, RESF1, RFC1, RFX7, RGS10, RGS14, RGS17, RGS19, RGS22, RGS3, RGS4, RHBDF2, RHBG, RHOBTB2, RHOBTB3, RHOG, RIC3, RIN3, RIOK3, RIOX1, RIPOR1, RIPOR3, RMC1, RMI2, RMP64, RNASEH2B, RNF141, RNF150, RNF166, RNF175, RNF19A, RNF43, RNLS, ROPN1L, RPAP2, RPL39L, RPL5, RPL7L1, RPLP2, RPN1, RPS6KA1, RPS6KB2, RRBP1, RREB1, RSPH3, RSPH6A, RSPH9, RTF2, RTKN2, RTN4RL2, RUNX1, RUNX2, RUNX3, RUSC1, RXRA, RYBP, RYR1, S100A12, S100A9, S1PR1, S1PR2, S1PR4, SAG, SAMD3, SAMD9, SAMD9L, SAMM50, SAMSN1, SAP30L, SATB1, SAV1, SBF2, SBNO2, SCARF1, SCGB1A1, SCML4, SCN11A, SCN3B, SCN4A, SCNN1A, SCO2, SCRN3, SCT, SDC3, SDK1, SDR42E1, SEC14L5, SEC22A, SELENOO, SELL, SEMA3C, SEMA4A, SEMA5B, SENP1, SENP2, SEPHS2, SERPINF2, SERTAD2, SESN3, SEZ6, SF3B5, SFMBT2, SGPL1, SH2B3, SH2D3A, SH2D3C, SH3BP4, SH3GL2, SH3PXD2A, SH3PXD2B, SHANK3, SHLD1, SIGLEC5, SIRPA, SIRPB1, SIRPG, SIX3, SKAP1, SKAP2, SKI, SLAMF8, SLAMF9, SLC10A1, SLC11A1, SLC12A2, SLC12A7, SLC12A8, SLC15A3, SLC16A6, SLC16A9, SLC17A9, SLC19A2, SLC1A1, SLC22A3, SLC22A4, SLC23A2, SLC24A1, SLC24A4, SLC25A15, SLC25A22, SLC25A35, SLC25A37, SLC29A1, SLC2A1, SLC2A2, SLC2A4RG, SLC30A1, SLC30A8, SLC31A2, SLC35B2, SLC35D2, SLC35D4, SLC35F3, SLC35F4, SLC37A3, SLC38A1, SLC38A11, SLC39A13, SLC41A1, SLC43A1, SLC43A2, SLC43A3, SLC45A4, SLC48A1, SLC4A1, SLC4A10, SLC51A, SLC52A1, SLC5A1, SLC67A1, SLC6A19, SLC6A3, SLC7A10, SLC7A5, SLC7A8, SLC9A2, SLC9C1, SLCO4A1, SLFN12L, SLFN13, SLFN14, SLIT1, SMAD3, SMAD6, SMAD7, SMAGP, SMAP2, SMARCD3, SMARCE1, SMG9, SMIM1, SMIM14, SMIM24, SMIM30, SMOC1, SMOX, SMURF1, SNAI3, SNAPC2, SNX13, SNX31, SNX9, SOBP, SOCS7, SORBS3, SORCS2, SOX18, SOX5, SOX7, SP1, SP100, SPACA6, SPACA9, SPAG1, SPAG17, SPATA12, SPATA2L, SPATA32, SPATA6L, SPATS1, SPC25, SPEF2, SPG11, SPHK1, SPI1, SPMIP3, SPN, SPSB1, SPTA1, SPTB, SPTBN1, SPTBN5, SQSTM1, SREBF1, SRL, SRPK2, SRSF5, SRSF8, SSBP4, SSC5D, SSH1, SSPN, SSR1, SSTR5, ST3GAL4, ST3GAL6, ST6GAL1, ST6GALNAC2, STAB1, STAMBPL1, STARD10, STARD4, STAT6, STEAP1B, STIM1, STK11, STK17A, STK33, STK39, STK40, STMP1, STOM, STON2, STUM, STX11, STX1B, SUCNR1, SUGP1, SUPT4H1, SUSD1, SUSD6, SV2C, SYCE2, SYF2, SYN2, SYNJ2, SYT5, TAB2, TAC4, TACR2, TAGAP, TAGLN2, TAL1, TALDO1, TANGO2, TARBP1, TATDN2, TAX1BP1, TBC1D1, TBC1D10C, TBC1D14, TBC1D30, TBK1, TBKBP1, TBL2, TBX21, TBXAS1, TC2N, TCEA2, TCEA3, TCF4, TCF7L1, TCF7L2, TCFL5, TDRD9, TEAD1, TENT5A, TENT5C, TERT, TET2, TEX14, TEX9, TFCP2, TFCP2L1, TFDP1, TFDP2, TFEB, TFR2, TFRC, TGFB1, TGFBR3, TGOLN2, THBS3, THRA, THUMPD2, TICAM1, TIE1, TIFAB, TIGAR, TIGD2, TIGD6, TIMM23, TINCR, TIPIN, TK1, TLE3, TLE4, TLN1, TLR1, TLR10, TLR2, TLR6, TM2D1, TMBIM1, TMC8, TMCC2, TMEM121B, TMEM125, TMEM131L, TMEM156, TMEM163, TMEM17, TMEM178A, TMEM200B, TMEM201, TMEM214, TMEM244, TMEM259, TMEM43, TMEM44, TMEM50A, TMEM72, TMEM80, TMEM86B, TMEM88, TMEM91, TMPRSS6, TMTC3, TMUB1, TNFAIP8, TNFRSF10A, TNFRSF10B, TNFRSF10C, TNFRSF1A, TNFRSF1B, TNFRSF8, TNFSF10, TNFSF13B, TNFSF15, TNFSF4, TNFSF8, TNIP1, TNK2, TNNI2, TNNT3, TNPO3, TNRC6C, TNS1, TNS3, TNS4, TOMM20L, TOMM40, TOMM40L, TOP1MT, TOX2, TP53, TPM2, TPM3, TPM4, TPX2, TRABD, TRAF3, TRAK2, TRERF1, TRIB2, TRIM14, TRIM35, TRIM41, TRIM46, TRIM8, TRIP13, TRMT61A, TRNT1, TRPC1, TRPM1, TRPM5, TSACC, TSPAN15, TSPAN32, TSPAN33, TSPAN4, TSPO, TSPOAP1, TTC21A, TTC23, TTC24, TTC39C, TTC6, TTLL1, TTLL12, TUB, TUBB1, TUBB2A, TUBGCP3, TUBGCP4, TUFM, TULP2, TVP23A, TWSG1, TXNRD2, TYMP, TYMS, U2SURP, UBA52, UBASH3A, UBASH3B, UBE2K, UBE2O, UBE2V2, UBTD2, UGCG, UHRF1, UMPS, UNC119B, USF2, USP28, USP30, USP34, USP40, USP7, VASN, VASP, VAV1, VAV2, VDR, VEGFA, VEGFB, VIL1, VILL, VPS13C, VPS13D, VPS45, VSIR, VWC2, VWF, WAC, WASHC2C, WBP1, WBP1L, WBP4, WDR48, WDR5, WDR88, WIPF2, WIPI2, XKR5, XPC, XPO1, XPO7, YAE1, YEATS4, YES1, YKT6, YOD1, YPEL2, YWHAH, ZBED3, ZBP1, ZBTB16, ZBTB38, ZBTB4, ZBTB42, ZBTB46, ZBTB7A, ZBTB7B, ZBTB7C, ZC3H12A, ZC3H12D, ZC3H13, ZC3H3, ZC3H7B, ZC3HAV1L, ZCCHC24, ZDHHC1, ZDHHC11, ZDHHC18, ZDHHC19, ZEB2, ZFAT, ZFP36L1, ZFP36L2, ZFP37, ZFP69, ZFP69B, ZFPM1, ZFPM2, ZMIZ2, ZMYND8, ZNF217, ZNF276, ZNF283, ZNF300, ZNF365, ZNF366, ZNF367, ZNF385A, ZNF462, ZNF469, ZNF521, ZNF577, ZNF593, ZNF618, ZNF628, ZNF649, ZNF696, ZNF704, ZNF777, ZNG1A, ZPBP, ZPBP2, ZSWIM4, ZYX
Column: 41588_2026_2695_MOESM3_ESM.xlsx-Table_S9-Unnamed_2

Genes (903): A1CF, A4GALT, AACS, ABCA7, ABCB10, ABCC1, ABCC4, ABCC5, ABI3, ABO, ACAP1, ACOXL, ACSBG1, ACSF3, ACSL1, ACSL5, ACSL6, ACTA2, ACTN1, ACTRT3, ACVR1C, ACVRL1, ADAMTS4, ADAP1, ADCY3, ADCY9, ADISSP, ADRB2, AFMID, AGAP1, AGAP3, AHNAK, AK3, AKAP13, AKT1, ALDOA, ALOX5, ALPK2, AMPD3, AMZ1, ANAPC1, ANK1, ANKRD33B, ANKRD46, ANKRD55, ANKRD9, ANP32B, ANXA6, AP3D1, APBB1IP, APOBEC3H, APOE, ARAP1, ARHGAP15, ARHGAP19, ARHGAP21, ARHGAP23, ARHGAP45, ARHGEF18, ARHGEF3, ARID1A, ARID2, ARID4A, ARID5B, ARK2N, ARL3, ARPC2, ARRDC2, ARSB, ARSG, ARVCF, ASAP1, ASB2, ATF7, ATMIN, ATP11A, ATP1B2, ATXN1, AURKA, AUTS2, AXIN1, AXL, B3GNT2, BACH2, BAHCC1, BAIAP2, BANP, BATF, BAX, BCL11A, BCL11B, BCL2, BCL2L1, BCL2L11, BCL6, BEND3, BNC2, BNIP3L, BRD3, BRD4, BRF1, BZW2, C11orf21, C1orf141, C2CD4B, C3orf80, CA1, CABLES1, CACNA1S, CAND2, CARD11, CASP8, CASS4, CBFA2T3, CBL, CBX7, CCDC71L, CCDC97, CCL24, CCND2, CCND3, CCR1, CCR2, CD200R1, CD247, CD28, CD33, CD36, CD46, CD68, CDA, CDC123, CDC14A, CDC42EP3, CDC5L, CDC7, CDK6, CDKN2A, CDX2, CEBPA, CEBPB, CEBPE, CELF1, CETP, CFAP61, CFLAR, CHD7, CHLSN, CHSY1, CIITA, CITED4, CLDN7, CLPTM1L, CMC1, CMIP, CMKLR1, COL15A1, COL4A2, COPS8, COQ2, COTL1, CPEB4, CRBN, CREB3L2, CRHR2, CSF1, CSF1R, CSF2, CSF2RB, CSF3R, CSRNP1, CTC1, CTCF, CTDSP1, CTDSP2, CTDSPL, CTDSPL2, CTIF, CTSZ, CUX1, CXCL2, CXCR4, CYRIA, CYRIB, DDX17, DENND2D, DENND3, DENND4A, DGAT1, DGKD, DGKQ, DHRS3, DIDO1, DIPK1A, DLEU7, DLL1, DMXL1, DOCK8, DOK2, DOT1L, DRC12, DUSP1, DYRK3, DYSF, E2F2, E2F4, EBF1, EEIG1, EGFL7, EGFR, EHD3, EHD4, EIF4A3, EIF5, ELF1, ELL, ELMO1, ENDOD1, ENO1, ENPP1, ENSA, EOMES, EPB41, EPS15L1, ERFE, ERG, ERI1, ETS1, EVI5, EXD1, EXOC2, EXOC3L2, EXOC3L4, F2R, FAAP20, FADS2, FAM107B, FAM110D, FAM13A, FAM228B, FAM234A, FAM43A, FAM53B, FANCA, FARP2, FASLG, FBRSL1, FBXW7, FCER1G, FCGR2A, FCGR3A, FCGR3B, FCN1, FEM1A, FFAR2, FFAR4, FGF2, FLI1, FLNB, FLT3, FMNL1, FN1, FNDC3B, FOXK1, FOXO1, FOXP1, FPR3, FRMD8, FURIN, FXYD5, GALC, GAS6, GATA2, GATA3, GATA5, GBA1, GCDH, GCK, GCNT2, GCSAM, GET1-SH3BGR, GFI1B, GH1, GLIS3, GLRX, GMPR, GNA15, GNG12, GNG7, GNPDA2, GPATCH11, GPC5, GPIHBP1, GPR20, GPR35, GPR61, GPRIN3, GPSM1, GRAMD1B, GRB10, GRINA, GRK5, GRTP1, GSDMC, GSE1, GUCY1A1, GYPA, H6PD, HAAO, HAUS1, HBB, HBS1L, HBZ, HDAC7, HDDC2, HDLBP, HES1, HHIP, HIP1, HIVEP1, HIVEP2, HIVEP3, HK1, HKDC1, HLX, HMG20A, HMGB1, HMGN2, HNF1A, HNRNPAB, HOXA10, HOXA7, HOXA9, ID2, IFITM2, IGF1R, IGF2, IGF2BP2, IGF2BP3, IGF2R, IKBKE, IKZF1, IKZF2, IKZF3, IL13, IL17RA, IL19, IL1A, IL21R, IL27, IL27RA, IL2RA, IL2RB, IL33R, IL38, IL4, IL4R, IL5RA, IL6, IL6R, IL7R, ILDR1, ING5, INPP4B, INS-IGF2, IPPK, IQGAP2, IRAG1, IRAK2, IRF1, IRF2BP2, IRF8, IRS2, ISM2, ITGA2B, ITGA4, ITGA6, ITGAD, ITGAL, ITPK1, ITPKB, ITPR1, JAK1, JAML, JARID2, JAZF1, JMJD1C, JMJD6, JUND, KALRN, KANSL1, KATNAL1, KCNG2, KCNK5, KCNN4, KCNQ1, KDM4B, KIAA0232, KIAA1614, KIT, KITLG, KL, KLF1, KLF12, KLF13, KLF14, KLF2, KLF3, KLF5, KLF6, KNTC1, KPNA7, KSR1, L3MBTL3, LAMB1, LAPTM5, LARP1, LBH, LCP1, LCTL, LDB1, LEKR1, LGR6, LHX3, LIF, LILRB1, LIM2, LIPA, LMAN2, LMNA, LMO2, LONP1, LPAR1, LPP, LRATD2, LRIG1, LRRC25, LRRN2, LSP1, LTBR, LY9, LYN, LYZ, MACIR, MACO1, MACROH2A1, MAD1L1, MAML1, MAP2K1, MAP2K2, MAP2K3, MAP2K7, MAPRE3, MARK3, MAST1, MAST3, MAX, MBD2, MBNL1, MCL1, MCUB, MED13, MED13L, MED24, MED9, MEF2A, MEF2C, MEF2D, MEIS1, METRNL, MEX3B, MFSD2A, MFSD2B, MGAT5, MICAL2, MICAL3, MIDEAS, MIF, MINDY1, MKLN1, MKNK2, MKRN1, MLXIPL, MN1, MPO, MRPS18A, MSI2, MSL1, MTF2, MYB, MYBL2, MYC, MYH9, MYL7, MYLK, MYO5C, MYO9B, MYPOP, NAA38, NAT14, NAT9, NCAPH2, NCEH1, NCF4, NCOR2, NECTIN2, NEK2, NEK6, NEXN, NFASC, NFATC1, NFATC2, NFE2, NFE2L3, NFIC, NFIX, NFKB1, NHERF1, NIBAN2, NID1, NIM1K, NINL, NIPSNAP2, NKD2, NKX2-3, NKX2-6, NLK, NLRC5, NLRP3, NOL4L, NOM1, NOSTRIN, NOTCH2, NPRL3, NR1D1, NRBF2, NRG4, NRIP1, NRROS, NRXN2, NSMCE2, NUDT4, NUMB, NUP205, NUP210L, OLIG1, OTULIN, P2RX1, P2RY2, PABPC4, PAG1, PAPSS2, PARP1, PARP11, PARVB, PAX8, PCBD1, PCSK6, PDE10A, PDE3B, PDE4D, PDE8B, PDGFRB, PDIA5, PDLIM4, PELO, PEMT, PFAS, PFKFB2, PFKP, PGD, PGM2L1, PGS1, PIEZO1, PIK3CD, PIK3R1, PIP5KL1, PITPNC1, PKN3, PLAG1, PLCB1, PLCL2, PLD1, PLEC, PLEKHG6, PLEKHO1, PLEKHO2, PLPP3, PLXNC1, PNKD, PNMA2, PNP, PNPLA2, PNPLA3, POU6F1, PPP1R15A, PPP1R3B, PPP5C, PPRC1, PRAM1, PRDM1, PRDM11, PRDM16, PREX1, PRF1, PRKAR1B, PRKCE, PRL, PRM1, PROSER2, PROX1, PRR13, PRTFDC1, PSMB5, PSMG1, PTBP1, PTCRA, PTEN, PTK2B, PTMA, PTPN1, PTPN4, PTPRC, PTPRH, PTPRJ, PTTG1IP, PVR, QTGAL, RAB37, RAD51B, RAI1, RALA, RAP1GAP2, RAPGEFL1, RAPSN, RASA2, RASA3, RASGRP1, RASGRP4, RASSF3, RASSF4, RB1, RBBP5, RBFOX2, RBM38, RBMS1, RBPMS, RCBTB1, RCL1, RCSD1, RESF1, RFC1, RFX7, RGS12, RGS14, RGS3, RGS4, RHBDF2, RHOG, RIN3, RMC1, RNASEH2B, RNF43, RPAP2, RPN1, RRBP1, RREB1, RSPH6A, RSRP1, RUNX1, RYBP, S100A9, S1PR1, SAE1, SAG, SAMD9, SAV1, SBNO1, SBNO2, SCML4, SCO2, SCRN3, SDCCAG8, SEC14L5, SELL, SEMA3C, SENP1, SEPHS2, SERTAD2, SESN3, SETD1A, SETDB1, SEZ6, SFMBT2, SH2B3, SH2D3C, SH2D6, SHLD1, SIGLEC14, SIRPA, SIRPB1, SIX3, SKAP2, SKI, SLC12A2, SLC12A7, SLC12A8, SLC16A9, SLC23A2, SLC25A37, SLC2A1, SLC2A2, SLC30A8, SLC31A2, SLC37A3, SLC38A1, SLC38A11, SLC39A13, SLC41A1, SLC43A3, SLC45A4, SLC48A1, SLC4A1, SLC4A10, SLC7A10, SLC7A5, SLC8A1, SLC9A4, SLFN12L, SLFN14, SMAD3, SMAD6, SMAD7, SMAP2, SMARCD3, SMIM1, SMOX, SNX13, SNX9, SORBS3, SOX6, SOX7, SP1, SPACA6, SPEF2, SPG11, SPHK1, SPIDR, SPMIP3, SPN, SPO11, SPTA1, SPTB, SPTBN1, SRL, SRPK2, SSBP4, SSH2, SSH3, SSPN, SSTR5, ST3GAL4, ST3GAL6, ST6GAL1, STARD10, STK17A, STMP1, STOM, STON2, SUFU, SUGP1, SUSD1, SUSD6, SV2C, SYN2, TAGAP, TAGLN2, TAL1, TARBP1, TBC1D1, TBC1D14, TBX21, TC2N, TCEA2, TCF4, TCF7L2, TENT5A, TENT5C, TET2, TFCP2L1, TFDP1, TFEB, TFR2, TFRC, THBS3, THRB, TIE1, TLE3, TLE4, TLN1, TM2D1, TM9SF4, TMC6, TMCC2, TMEM121B, TMEM156, TMEM259, TMEM50A, TMEM72, TMEM80, TMEM87B, TMPRSS6, TNFAIP3, TNFAIP8, TNFRSF10A, TNFRSF10B, TNFRSF10C, TNFRSF1A, TNFRSF8, TNFSF10, TNFSF13B, TNFSF4, TNIP1, TNNC1, TNRC6C, TNS1, TNS3, TOMM20, TOX2, TPM2, TRABD, TRAF3, TRERF1, TRIB1, TRIB2, TRIM13, TRIM41, TRMT61A, TSPAN32, TSPO, TSPOAP1, TTC39C, TTC6, TUBB1, TUBB2A, TUBGCP6, TYK2, TYMS, UBAC2, UBASH3B, UBE2E3, UBE2K, UBE2V2, UGCG, UNC119B, USF2, USP30, USP7, VAMP8, VASP, VEGFA, VEGFB, VPS9D1, WAC, WDR19, WDR81, WIPI2, XKR5, XPC, XPO1, XPO7, YES1, YLPM1, YPEL2, ZBED3, ZBTB16, ZBTB20, ZBTB38, ZBTB46, ZBTB7A, ZBTB7B, ZC3H12A, ZC3H3, ZC3H7B, ZC3HAV1, ZDHHC19, ZEB2, ZFAT, ZFP36L1, ZFP36L2, ZFPM1, ZFPM2, ZMIZ1, ZMIZ2, ZNF217, ZNF366, ZNF462, ZNF521, ZNF572, ZNF703, ZNF777, ZPR1, ZSWIM4
Column: 41588_2026_2695_MOESM3_ESM.xlsx-Table_S9-Unnamed_21

Paper: PMC13447104
